Gene lists read by software from the paper's tables and supplementary files (Rummagene). Names were converted to human gene symbols, whatever the organism studied; row order is not kept.

Genes (27): FUBP1 IKZF3 ASXL1 IRF4 H1-4 BIRC3 CARD11 BAZ2A BRAF ARID1A FAT1 FAM50A BCL2 BCOR BAX FBXW7 ATRX DDX3X BTK CHD2 H1-5 CCND2 IGLL5 EGR2 CDC73 CD19 ATM
Column: 41598_2025_93629_MOESM1_ESM.docx-3-Gene

Genes (27): MGA KLHL6 MYD88 NRAS SF3B1 MAP2K1 SETD2 TRAF3 POT1 MED12 ZMYM3 ZC3H18 PTPN11 KRAS RPS15 PIK3CD PAX5 XPO1 NXF1 NOTCH1 NFKBIE SAMHD1 ZNF292 PCDH10 SORCS2 PLCG2 TP53
Column: 41598_2025_93629_MOESM1_ESM.docx-3-Gene_1

Paper: PMC11947222
